Paper: PMC6453965
Gene lists read by software from the paper's tables and supplementary files (Rummagene). Names were converted to human gene symbols, whatever the organism studied; row order is not kept.

Column: 41467_2019_9599_MOESM13_ESM.xlsx-S10_sig_splicing-Unnamed_5
Caption: differential splicing between macrophages in 144 genes, including the immune response genes Clec4n (Dectin-2), Il**10**  Supplementary Data 10
Genes (649): AAK1, AAMDC, AASDHPPT, ABCC1, ABHD12, ABHD16A, ACSL1, ADAM9, ADCY7, ADD1, ADGRE5, AGAP1, AGFG1, AGPAT4, AHCYL1, AHCYL2, AIG1, ALDH3A2, ALKBH3, ANAPC5, ANKFY1, ANKRA2, ANKRD10, ANKRD11, ANKRD12, ANXA3, AP1M1, AP3M1, APBB2, APLP2, APOBEC1, ARAP1, ARF4, ARFGEF2, ARHGAP1, ARHGAP12, ARHGAP19, ARHGAP24, ARHGEF11, ARHGEF7, ARL6IP1, ARPP19, ASB7, ATE1, ATG16L1, ATOX1, ATP5PB, ATP5PF, ATP6AP1, ATP6V0E1, ATRX, ATXN1, ATXN2, ATXN7L1, BACC1, BAZ2B, BCOR, BIN1, BLVRA, BLZF1, BPTF, BRD3, BRPF1, BSG, C19orf38, C19orf47, C6orf89, CAB39, CACUL1, CADM1, CAMKK2, CAPZA1, CARF, CBFA2T2, CCM2, CCNL2, CCT8, CD47, CDC42SE2, CELF2, CEMIP2, CENPA, CEP43, CEP85, CERS5, CFAP20, CFLAR, CHCHD3, CHKA, CHMP3, CHORDC1, CIAO1, CIAPIN1, CLCN4, CLEC5A, CLEC6A, CLK4, CLN6, CLPB, CLTB, CMAS, CMTM7, CNOT7, COMMD2, COMMD8, COPA, COPE, COPS4, CPEB2, CREG1, CRLF3, CRTC2, CSDE1, CSNK1A1, CSNK2A1, CTBP1, CTNND1, CYBB, CYFIP1, DAG1, DAP, DCAF10, DCTN6, DEK, DENND10, DENND1B, DENND2D, DERL2, DESI2, DIP2A, DISP1, DMTF1, DNAJC5, DNM2, DOCK10, DPH6, DRAM2, DYNC1LI2, EDC3, EIF2AK4, EIF3M, EIF4A3, EIF4G3, EIF4H, EIF6, ELF2, ELK4, ELOC, ELP5, EMC10, ENO2, ENTR1, EP400, EPN1, EPRS1, ERI3, ESD, ETV6, EXOC5, EXOSC3, EYA3, FAIM, FAM20C, FAM76A, FARSB, FBXO3, FBXO31, FBXW11, FBXW2, FEZ2, FGD4, FGFR1OP2, FIS1, FMNL3, FNTB, G3BP2, GAK, GBF1, GIGYF2, GLB1, GNA12, GNPTAB, GOLGA2, GOLGA4, GOLIM4, GORASP2, GOSR2, GPCPD1, GRAMD1A, GRB2, GSAP, GSN, GTF3C2, GYG1, HACD1, HAUS2, HDLBP, HELZ, HIBADH, HINT3, HK3, HMGCL, HNRNPA2B1, HNRNPAB, HNRNPH1, HNRNPK, HNRNPM, HPS3, HUWE1, IER3IP1, IFI16, IFIH1, IFNAR2, IFNGR2, IKZF1, IL10RB, IL21R, IL4R, IMMT, INO80C, INO80E, INTS10, INTS15, INTS6L, IPO9, IRAK2, IRF1, IRF9, ISY1-RAB43, ITCH, ITGB1, ITGB2, ITGB5, ITM2C, JARID2, JMJD6, KANSL3, KAT6A, KAT7, KDM1A, KHK, KIFBP, KMT2C, KMT5A, KNOP1, KPNA1, KPNA2, KRAS, KXD1, LACTB, LARP4B, LCP1, LDHA, LDHB, LENG8, LGALS9B, LILRB3, LPCAT1, LPCAT2, LPCAT3, LPGAT1, LRCH3, LRCH4, LRRC75A, LRRC8C, LRRFIP1, LSM12, LSM14A, LSM2, LTA4H, LTAP1, LUC7L, LUZP1, LYAR, MAEA, MALSU1, MAP2K3, MAP2K4, MAP4, MAP4K4, MAPK9, MATR3, MBNL1, MBNL2, MBP, MCMBP, MCUB, MDH2, MEAF6, MED15, MEF2A, MEF2C, MGAT5, MICAL2, MINDY3, MKNK1, MLLT10, MMADHC, MORF4L2, MPV17, MRPL30, MRPL37, MRPS18B, MRPS18C, MS4A7, MSR1, MTDH, MTHFS, MTMR10, MTMR2, MTMR3, MVB12A, MYO10, NAA50, NAA60, NAIP, NANS, NAP1L4, NAPA, NAV1, NAV2, NAXD, NCF4, NCOR2, NDUFA5, NDUFA7, NDUFAF6, NDUFS1, NF2, NFIC, NFKB1, NFKBIZ, NFU1, NHLRC3, NINJ1, NIPA2, NIPSNAP3A, NKTR, NME6, NMT2, NOP58, NRDC, NT5C3A, NTMT1, NUCB1, NUP88, NUP93, OPA1, OSBPL3, P2RX4, P4HA1, PANK2, PAPOLA, PARL, PARVG, PBRM1, PCBP2, PCMTD1, PDCD2L, PDE2A, PDGFA, PDGFC, PDK1, PDXDC1, PDXK, PEAK1, PEX2, PFKFB3, PHC3, PHF3, PICALM, PIGQ, PIGX, PIP4K2A, PJA2, PKM, PLEKHO1, PLXNA1, PML, PNKP, POLDIP3, POLR2J, POLR2M, POLR3E, PPFIBP1, PPHLN1, PPP2R2D, PPP6C, PPP6R3, PREB, PRPSAP2, PRRG2, PSMA4, PSMD11, PSMD5, PSMF1, PTBP1, PTK2B, PTPRS, PUF60, PUM2, R3HDM1, RAB11A, RAB12, RAB22A, RAB3IL1, RAB5IF, RAB7A, RAB7B, RABEP1, RAC1, RALGAPA2, RAP1A, RAP1GDS1, RAPSN, RARA, RARS1, RASAL3, RB1CC1, RBBP6, RBIS, RBM34, RBM39, RBM47, RBM6, RCBTB2, RELB, RELCH, RETSAT, RFFL, RHBDD2, RIPK1, RMC1, RNF114, RNF115, RNF13, RNF14, RNF149, RNF4, RNFT1, RNMT, RNPEP, RPN1, RPN2, RPS19, RPS25, RPS6KA1, RREB1, RSRC1, RUNX1, SAE1, SAFB2, SAMHD1, SCAMP2, SCARB1, SCNM1, SDCBP, SDCCAG8, SEC16A, SEC31A, SEMA4D, SENP1, SENP6, SERBP1, SETD3, SETD5, SH3BP2, SH3GLB1, SH3TC1, SHC1, SIPA1L2, SIRPA, SIRT7, SIVA1, SKP1, SLAIN2, SLAMF7, SLC16A3, SLC16A6, SLC23A2, SLC25A43, SLC25A44, SLC29A1, SLC35F6, SLC38A10, SLC38A6, SLC3A2, SLC6A6, SLC9A6, SLC9A8, SLU7, SLX4IP, SMAD2, SMIM10L1, SMIM14, SMIM20, SNAPC3, SNRNP70, SNX11, SNX15, SNX16, SNX17, SNX3, SORT1, SPAG9, SPCS2, SPEN, SPIRE1, SPOPL, SPRED2, SPRYD7, SQLE, SRP19, SRR, SRSF2, SS18, STAM, STARD3, STK40, STOML1, STX17, STX18, STX2, STXBP2, SUMO2, SUPT4H1, SURF4, SWI5, SYK, SYPL1, TAF1D, TANK, TAOK3, TAPT1, TARDBP, TBC1D20, TBKBP1, TCF25, TCF7L2, TCIRG1, TCOF1, TDRKH, TEC, TES, TFDP1, THAP12, THRAP3, TJAP1, TK2, TLK1, TLR7, TM2D2, TM9SF2, TMBIM4, TMBIM6, TMEM106A, TMEM123, TMEM183A, TMEM192, TMEM219, TMEM59, TMEM80, TMUB2, TNIP1, TNIP2, TNKS2, TOM1, TOM1L2, TOMM34, TOR1AIP1, TOR3A, TPCN2, TPRA1, TPRG1L, TPST2, TPT1, TRAF3, TRIM14, TRMT2B, TRNAU1AP, TRUB2, TSEN54, TSG101, TTC13, TTYH3, TULP4, TXNDC9, TXNL4A, TXNRD2, TYROBP, UAP1, UBAC1, UBAP1, UBE2A, UBE2G1, UBE2G2, UBE2V2, UBE3A, UBE3B, UBP1, UBQLN1, UBXN2A, UHMK1, UIMC1, UNK, USP14, USP16, USP33, USP4, USP47, USP9X, UXS1, VAC14, VAV1, VDAC2, VPS25, VTI1B, VWA5A, WAC, WARS1, WDFY1, WDR26, WLS, WNK1, WSB1, XPA, XTBD1, XYLT2, YBX1, YJU2B, YTHDF3, YWHAQ, ZC3H14, ZCCHC8, ZCCHC9, ZFAND5, ZFR, ZHX1, ZNF106, ZNF180, ZNF207, ZNF266, ZNF280D, ZNF444, ZNF605, ZNF655, ZNF688, ZNF778, ZNRF1
